Paper: PMC10553221
Gene lists read by software from the paper's tables and supplementary files (Rummagene). Names were converted to human gene symbols, whatever the organism studied; row order is not kept.

Column: pone.0290562.s002.docx-0-Supplemental_Table_S2_List_of_transcripts_and_primers_investigated_by_real_time_PCR_analysis_of_hepatic_tissue_segregated_according_to_function
Caption: **S2 Table**  List of transcripts and primers investigated by real time PCR analysis of hepatic tissue segregated according to function.(DOCX)  Click here for additional data file
Genes (93): ABCA1 ABCG1 ACACA ACADM ACAT1 ACLY ACSL1 ACTB AGPAT2 AGPAT3 ALDH7A1 ALDH9A1 APOE ASS1 BBOX1 BHMT CAT CBS CD36 CEPT1 CHDH CHKA CHPT1 CPT1A CRAT CROT CRP CYP7A1 DGAT2 FABP1 FASN FDPS FGF21 G6PC1 GAMT GDE1 GDPD1 GDPD2 GNMT GPAM GPD2 GPX3 HDLBP HMGCL HMGCR HMGCS1 HMOX2 HP IL10 IL1B MAT1A MGST3 MT1A MT1E MT2A MTHFR MTR MTTP MVK NQO1 NR1H3 OTC PCK1 PCK2 PCSK1 PCTP PCYT1A PCYT1B PEMT PLA2G1B PLD1 PPARA PPARG RPL12 RPS9 SGMS1 SLC22A5 SLC25A20 SLC27A1 SLC27A2 SLC27A5 SLC2A1 SLC2A2 SMPD1 SOD1 SREBF1 SREBF2 TLR4 TMLHE TNF UGT1A1 VLDLR XBP1
